Gene lists read by software from the paper's tables and supplementary files (Rummagene). Names were converted to human gene symbols, whatever the organism studied; row order is not kept.

Genes (20): CACNA1H, DOCK9, SCN4B, CTCF, OLFM2, SLC12A1, TMEM8B, CNDP1, PYHIN1, GABARAPL1, NHERF4, ACSM1, ELP2, SMC1A, KCTD4, NPM1, PXDN, ZMYM3, SKP2, SLC35G1
Column: 13059_2014_443_MOESM1_ESM.docx-1-Mutation

Paper: PMC4180956
